Source: Rummagene, which extracts columns of genes from supplementary tables. Genes are given as human symbols even where the study used another organism, and not in the table's order.

Genes (149): ACAP1, ADAM8, ADGRE2, ADPGK, ALOX5, ALPK2, ANPEP, APOBR, ARHGAP30, ARHGAP4, ARHGAP9, ARPC1B, ARPC2, ASGR2, B4GALT1, BATF, BRI3, C5AR1, CACNA2D4, CATSPER1, CCL7, CCR7, CCRL2, CD14, CD1D, CD300A, CD300C, CD300E, CD300LB, CD33, CDCP1, CEBPB, CIDEB, CSF2RB, CSTA, CTSS, CYTH4, CYTIP, DENND1C, DOK2, DOK3, DRAM1, DSE, ENTPD7, FAM20A, FBP1, FCGR2A, FCGR2B, FERMT3, FHOD1, FLII, FMNL1, FPR3, GMFG, GNA15, GPR132, HCK, HK3, IFI30, IKBKE, IL10RB, IL2RG, IL4R, IL7R, ITGAM, KCNK6, KMO, KYNU, LCP1, LCP2, LILRA5, LILRA6, LILRB1, LILRB2, LILRB3, LRRC25, LSP1, LYZ, MAPKAPK2, MEI1, METRNL, MGAT1, MLKL, MSR1, MYO1F, MYO1G, NAGA, NCF2, NCF4, NFAM1, NFKB1, NFKBIE, NLRC4, NOD2, OSCAR, PIK3CD, PLAUR, PLB1, PLXND1, PTPN22, PTPN7, PYCARD, RAB11FIP1, RAB27A, RAC2, RASGRP4, RASSF1, RIPK3, RNF149, RNF181, RUNX2, S100A4, SERPINA1, SH2D2A, SIGLEC7, SIGLEC9, SLAMF1, SLAMF8, SLC16A3, SLC17A9, SLC25A19, SLC50A1, SLC7A7, SNX20, ST14, STAB1, STK10, STXBP2, TEC, TES, TGFBI, THBD, THEMIS2, TIMP1, TMEM106A, TMEM150B, TMEM26, TNFAIP8, TNFRSF1B, TNFRSF8, TNFRSF9, TNFSF8, TNIP2, TRPV2, TWF2, TYMP, VASP, VDR, VENTX
Column: 43018_2022_510_MOESM2_ESM.xlsx-Tab_12_-_Supplementary_Table_2b-Supplementary_Table_2_Multiomics_data_analysis_of_the_four_functional_subtypes_of_CPTAC-GBM
Caption: activities as general features for BRCA categorization (Extended Data Fig. 8a,b and Supplementary Tables **1f,g**)  Supplementary Tables 1–12

Genes (149): ABHD18, AGGF1, AIMP1, ANAPC4, ANKRA2, ANXA4, ARMC10, ATOSA, BCO2, BET1, BLOC1S6, BNIP2, BTG4, C19orf81, C1D, CCDC122, CCDC125, CCDC148, CCNG1, CCPG1, CD200R1, CDKL3, CFAP47, CFAP68, CNEP1R1, COMMD8, CPA3, CROT, CTBS, CYP4F11, DENND4A, DNAI3, DUSP19, DYNLRB2, ECM2, ERLIN2, FAM185A, FAM227B, FAM91A1, FASTKD2, FBXO36, FMO4, GALK2, GASK1B, GNPDA2, GOLGA8B, GOLGA8N, GOLM2, GOLPH3L, GON7, GTF3C3, HELQ, HOMER2, HSPB2, HYKK, IQCK, LIPH, LYPLAL1, LYRM1, MCFD2, MDH1B, METTL14, METTL27, MISO1, MPZL3, MRPS33, NAT1, NDUFAF1, NDUFB4, NIPA2, NMD3, NME5, NSUN3, NUDT7, ORC2, PACRGL, PHKA1, PIERCE2, PIGB, PIP4P2, PLAAT2, PLRG1, PNPLA4, POC5, POLR1F, POLR2M, PPP1R42, PYURF, RBKS, RBM7, REDIC1, REXO2, RHBDD1, RNF148, RNF32, RRM2B, SAXO2, SCRN3, SDHD, SELENOT, SERINC3, SERP1, SLC30A9, SLC33A1, SLC7A11, SLC9C2, SMIM20, SNAPC5, SPAG17, SPATA18, SPCS1, SPEF2, SRP14, STK3, STPG1, STPG2, SULT1A2, SYPL1, TENT2, TEX11, TEX9, TGDS, THAP6, TMC1, TMEM128, TMEM135, TMEM192, TMEM267, TMEM47, TMEM60, TNFSF4, TOM1L1, TOMM7, TRPM7, TTC12, TTC14, TVP23B, USP16, USP8, UTP23, XPOT, ZBTB11, ZC2HC1C, ZFAND1, ZFAND6, ZMYND12, ZNF600, ZNF770, ZP3
Column: 43018_2022_510_MOESM2_ESM.xlsx-Tab_12_-_Supplementary_Table_2b-Unnamed_3
Caption: activities as general features for BRCA categorization (Extended Data Fig. 8a,b and Supplementary Tables **1f,g**)  Supplementary Tables 1–12

Genes (149): ADAM11, AMER3, ARHGAP44, ARHGDIG, ATP1A3, ATP2B3, ATP8A2, BSN, C1QL3, C1orf115, CA7, CACNA1B, CACNG3, CALHM1, CALY, CAMK1D, CAMK1G, CAMK2A, CBLN2, CCK, CCKBR, CDH18, CDH9, CELF4, CHD5, CHGA, CHRM1, CLEC2L, CNNM1, CNTNAP2, CPLX1, CPLX2, CPNE6, CREG2, CRHR2, CRYM, CYP4X1, DDN, DLGAP2, DLGAP3, DNAJC5, DNM1, EMX1, EPHB6, FADS6, FAM163B, FBXL16, FRMPD4, FSTL4, GABRA1, GABRA4, GABRA5, GABRB2, GABRD, GABRG2, GABRG3, GAD2, GALNT9, GJD2, GPR26, GPR83, GREM2, GRIN1, HCN1, HPCA, HTR1E, HTR2A, HTR5A, INA, IQSEC3, KCNA1, KCNC2, KCNS1, KCNS2, KCNT1, KCNV1, KIAA0513, KIF5A, KRT222, LHFPL5, LRTM2, LZTS3, MAL2, MAP7D2, MAS1, MCHR2, MPPED1, MTUS2, NAPB, NCDN, NCS1, NEFH, NEFL, NEFM, NRGN, OLFM3, PACSIN1, PCP4L1, PHYHIP, PPP2R2C, PRSS3, PTPN5, PVALB, RAB3A, RBFOX1, RSPO3, RTN4RL1, RYR2, SCN3B, SLC12A5, SLC17A7, SLC32A1, SLC6A17, SLC6A7, SLC8A2, SMIM43, SNAP25, SNAP91, SNCB, SNCG, SNPH, SOHLH1, SST, SSTR3, STX1B, STXBP1, SULT4A1, SV2B, SVOP, SYN1, SYN2, SYNGR1, SYNGR3, SYNPR, SYP, SYT1, SYT13, SYT2, SYT5, SYT7, TCERG1L, TMEM130, TMEM132D, TNNT2, UNC13C, UNC5A, VSNL1, VSTM2L, WSCD2
Column: 43018_2022_510_MOESM2_ESM.xlsx-Tab_12_-_Supplementary_Table_2b-Unnamed_6
Caption: activities as general features for BRCA categorization (Extended Data Fig. 8a,b and Supplementary Tables **1f,g**)  Supplementary Tables 1–12

Genes (143): ACVR2B, ACYP1, AFG2A, ARID2, ATAD5, AUNIP, BARD1, BCL2L15, BCL7A, BRIP1, C18orf54, C4orf46, C5orf34, CCDC138, CCDC150, CDC25C, CENPK, CEP72, CEP76, CEP78, CEP95, DCAF16, DDIAS, DEPDC1B, DHX9, DIAPH3, EME1, EMSY, EPC2, EXO1, FLVCR1, GLCCI1, GTF2H2C, H2AC20, H3C11, HFM1, HMGB1, HNRNPH1, HNRNPR, IMMP1L, IP6K2, KAT7, KDM4D, KIAA1328, KRABD2, L2HGDH, LIN9, LRIG2, LUC7L3, MATR3, MIER3, MKRN3, MND1, MRPL42, MTBP, MTF2, MTRFR, MYEF2, NASP, NDC1, NKPD1, NOVA1, NUP35, PARP2, PATZ1, PDIK1L, PHF21B, PLK4, POLE2, PRH1, PRR4, RAD1, RAD54B, RBBP4, RBFA, RBM12, RBM12B, RBM4B, RBM8A, RBMX, ROBO2, RPAIN, RSBN1, RTKN2, SASS6, SCAI, SCLY, SCML2, SETD5, SFPQ, SGO1, SGO2, SP4, SPC25, SRSF1, SYCP3, TADA1, TARDBP, TAS2R13, TAS2R14, TAS2R7, TAS2R9, TCERG1, TCF4, TICRR, TMEM97, TRAIP, UQCC6, WDCP, XKR5, XPO1, XRCC2, ZBTB26, ZBTB8A, ZBTB8B, ZFP37, ZFP62, ZNF141, ZNF197, ZNF20, ZNF253, ZNF285, ZNF326, ZNF43, ZNF445, ZNF519, ZNF595, ZNF625, ZNF66, ZNF660, ZNF675, ZNF682, ZNF709, ZNF711, ZNF724, ZNF726, ZNF738, ZNF829, ZNF85, ZNF852, ZNF891, ZNF90, ZRANB3
Column: 43018_2022_510_MOESM2_ESM.xlsx-Tab_12_-_Supplementary_Table_2b-Unnamed_9
Caption: activities as general features for BRCA categorization (Extended Data Fig. 8a,b and Supplementary Tables **1f,g**)  Supplementary Tables 1–12

Genes (150): ACTR2, ACTR3, AIF1, ALOX5, ANPEP, AOAH, APOBR, ARHGAP15, ARHGAP27, ARHGAP30, ARHGAP4, ARHGAP45, ARHGAP9, ARHGDIB, ARPC1B, ARPC2, ARPC3, B4GALT1, BTK, C5AR1, CAP1, CAPZA1, CAPZB, CARD9, CASP4, CD14, CD163, CD300A, CD4, CD68, CEBPB, CORO1A, CRYBG1, CSTA, CTSS, CYBA, CYBB, CYTH4, DAB2, DEF6, DENND1C, DNAJC13, DOCK11, DOCK2, DOCK8, DOK2, DOK3, EHBP1L1, EMB, FBP1, FBP2, FCER1G, FHOD1, FLII, FMNL1, FYB1, GMFG, GMIP, HCK, HK3, ICAM3, IFI30, IL16, IMPA2, IMPDH1, ITGAM, ITGB2, KYNU, LCP1, LCP2, LRCH4, LRMDA, LRRC25, LSP1, MAN2A1, MGAT1, MLKL, MNDA, MSR1, MYH9, MYO1F, MYO1G, NAIP, NCF1, NCF2, NCF4, NCKAP1L, NFKB1, NFKB2, NLRC4, NPC2, OSTF1, PARVG, PFN1, PIK3AP1, PIK3CD, PIK3CG, PLAUR, PLCB2, PLCG2, PLEKHO2, POU2F2, PSMB10, PSTPIP1, PTPN18, PTPN2, PTPN6, PTPRC, PYCARD, RAB27A, RAC2, RASAL3, REL, RIN3, RIPK3, S100A11, S100A4, SH3BP1, SIPA1, SKAP2, SPI1, ST14, STAB1, STK10, STXBP2, SUMF1, SYK, SYNGR2, TBC1D8B, TCIRG1, TES, THBD, THEMIS2, TIPE2, TLN1, TLR2, TNFAIP8, TNIP2, TPM3, TRADD, TRAF3IP3, TREM1, TWF2, TYMP, TYROBP, VAMP8, VASP, VAV1, WAS, WDFY4
Column: 43018_2022_510_MOESM2_ESM.xlsx-Tab_14_-_Supplementary_Table_2d-Supplementary_Table_2_Multiomics_data_analysis_of_the_four_functional_subtypes_of_CPTAC-GBM
Caption: activities as general features for BRCA categorization (Extended Data Fig. 8a,b and Supplementary Tables **1f,g**)  Supplementary Tables 1–12

Genes (124): AIF1, ANPEP, AOAH, APOBR, ARHGAP15, ARHGAP27, ARHGAP30, ARHGAP4, ARHGAP45, ARHGAP9, ARPC1B, ARPC2, ARPC3, B4GALT1, BDP1, CAP1, CAPZA1, CAPZB, CARD9, CASP4, CD14, CD163, CD4, CD68, CEBPB, CSTA, CTSS, CYBA, CYBB, DAB2, DEF6, DENND1C, DNAJC13, DOCK11, DOCK2, DOCK8, DOK2, DOK3, EHBP1L1, EMB, FCER1G, FHOD1, FLII, FMNL1, FYB1, GMIP, HK3, ICAM3, IFI30, IL16, IMPA2, IMPDH1, ITGAM, ITGB2, KYNU, LCP2, LRCH4, LRMDA, LRRC25, LSP1, MAN2A1, MGAT1, MLKL, MNDA, MSR1, MYH9, MYO1F, MYO1G, NAIP, NCF1, NCKAP1L, NLRC4, NPC2, OSTF1, PARVG, PIK3CD, PIK3CG, PLCB2, PLCG2, PLEKHO2, PSMB10, PSTPIP1, PTPN2, PTPN6, PTPRC, PYCARD, RAB27A, RAC2, RASAL3, REL, RIN3, RIPK3, S100A11, S100A4, SH3BP1, SIPA1, SKAP2, SPI1, ST14, STAB1, STK10, STXBP2, SUMF1, SYNGR2, TBC1D8B, TCIRG1, TES, THBD, THEMIS2, TIPE2, TLR2, TNFAIP8, TNIP2, TPM3, TRADD, TRAF3IP3, TREM1, TWF2, TYROBP, VAMP8, VASP, VAV1, WAS, WDFY4
Column: 43018_2022_510_MOESM2_ESM.xlsx-Tab_14_-_Supplementary_Table_2d-Unnamed_1
Caption: activities as general features for BRCA categorization (Extended Data Fig. 8a,b and Supplementary Tables **1f,g**)  Supplementary Tables 1–12

Genes (150): ABHD11, ABHD14A-ACY1, ACOX2, AK6, ALKBH7, ALKBH8, ANKRD27, ANXA1, AOX1, APEH, APRT, ARHGEF37, ARPIN, ASL, ATL3, ATP2A3, B9D2, BBS1, BBS2, BBS9, BDH2, BLOC1S6, BLVRB, CARD19, CCPG1, CD109, CDIN1, CDO1, CEP128, CEP44, CES2, CNOT6L, CNPY4, COG6, COPS7A, COPZ2, CYP4F11, DDO, DPCD, DSG2, DYRK1B, EFHC1, EML3, ENDOD1, EPB41L4A, EPHX2, EPRS1, ERLIN2, FBXO38, FGF2, FLRT2, FLYWCH2, FOXP1, FZD6, GANAB, GATM, GCFC2, GFUS, GNG12, GNPDA1, GNPDA2, GON7, GRAMD1C, GSR, GSTT1, GYS2, HEPH, HSPA1L, HYKK, IFT172, IFT52, INPP5B, IRAK1, ISOC2, ITGA2, ITPRID2, IVD, LPCAT3, LRBA, LRRN4CL, LXN, MAN2C1, MAPDA, MECP2, MOB1B, MTR, MYH14, MYO5C, MYO7A, NAA20, NAT1, NGRN, NHS, NME3, OGFOD2, PDE4DIP, PEX11B, PHKA1, PHKB, PHKG1, PIGQ, PLEKHF1, PLEKHG5, PNPO, PPCS, PRKCSH, R3HCC1L, RAB36, RABL3, RAD1, RBKS, REXO2, RPGR, RPUSD4, RSPH1, RUSF1, SCRN2, SECISBP2L, SHROOM3, SMARCAL1, SMPD2, SNTB2, SNX8, SPATA18, SREBF1, STK32A, SUMO3, SYNE3, TBC1D19, TCTN3, TFDP1, TKFC, TMEM129, TMEM135, TMEM147, TMEM205, TMEM231, TMEM237, TMEM43, TPSAB1, TRIP6, TSC22D4, TULP3, TVP23B, UBXN8, UFSP2, UNC45A, VARS2, WDR4, YAP1
Column: 43018_2022_510_MOESM2_ESM.xlsx-Tab_14_-_Supplementary_Table_2d-Unnamed_4
Caption: activities as general features for BRCA categorization (Extended Data Fig. 8a,b and Supplementary Tables **1f,g**)  Supplementary Tables 1–12

Genes (146): ABHD11, ABHD14A-ACY1, ACOX2, AK6, ALKBH7, ALKBH8, ANKRD27, ANXA1, AOX1, APEH, APRT, ARHGEF37, ARPIN, ASL, ATL3, ATP2A3, B9D2, BBS1, BBS2, BBS9, BDH2, BLOC1S6, BLVRB, CARD19, CCPG1, CD109, CDIN1, CDO1, CEP128, CEP44, CES2, CNOT6L, CNPY4, COG6, COPS7A, COPZ2, CYP4F11, DDO, DPCD, DSG2, DYRK1B, EFHC1, EML3, ENDOD1, EPB41L4A, EPHX2, EPRS1, ERLIN2, FGF2, FLRT2, FLYWCH2, FOXP1, FZD6, GANAB, GATM, GCFC2, GFUS, GNPDA1, GNPDA2, GON7, GRAMD1C, GSR, GSTT1, GYS2, HEPH, HSPA1L, HYKK, IFT172, IFT52, INPP5B, IRAK1, ISOC2, ITGA2, ITPRID2, IVD, LPCAT3, LRBA, LRRN4CL, LXN, MAN2C1, MAPDA, MECP2, MOB1B, MTR, MYH14, MYO5C, MYO7A, NAA20, NAT1, NGRN, NHS, NME3, OGFOD2, PDE4DIP, PEX11B, PHKA1, PHKB, PHKG1, PIGQ, PLEKHG5, PNPO, PPCS, PRKCSH, R3HCC1L, RAB36, RABL3, RAD1, RBKS, REXO2, RPGR, RPUSD4, RSPH1, RUSF1, SCRN2, SECISBP2L, SHROOM3, SMARCAL1, SMPD2, SNTB2, SNX8, SPATA18, STK32A, SUMO3, SYNE3, TBC1D19, TCTN3, TFDP1, TKFC, TMEM129, TMEM135, TMEM147, TMEM205, TMEM231, TMEM237, TMEM43, TPSAB1, TRIP6, TSC22D4, TULP3, TVP23B, UBXN8, UFSP2, UNC45A, VARS2, WDR4, YAP1
Column: 43018_2022_510_MOESM2_ESM.xlsx-Tab_14_-_Supplementary_Table_2d-Unnamed_5
Caption: activities as general features for BRCA categorization (Extended Data Fig. 8a,b and Supplementary Tables **1f,g**)  Supplementary Tables 1–12

Genes (150): AAK1, ABLIM2, ACTN2, ACTR3B, ADAM22, AMPH, ARHGAP44, ATP1A3, ATP1B1, ATP2B1, ATP2B2, ATP2B3, ATP6V0A1, ATP6V0D1, ATP6V1A, ATP6V1E1, ATP6V1H, AUH, BSN, BTBD8, CACNA2D2, CACNA2D3, CACNB4, CACNG2, CACNG8, CAMK2B, CDK5R2, CELF4, CKMT1A, CNTNAP2, CPEB3, CPLX1, CPLX2, CRHBP, DIRAS2, DLG2, DLGAP1, DLGAP2, DMXL2, DNAJC5, DNM1, DNM1L, ERC2, GABBR1, GABBR2, GABRA1, GABRG2, GAD1, GAD2, GLS, GNAO1, GNAZ, GNB5, GOLGA7B, GPR158, GRIN1, GRM5, GRM7, HOMER1, HYCC2, ICAM5, INPP5A, IQSEC3, KCNIP4, KCNMA1, KCTD16, KCTD8, KIAA0513, KIAA1549L, KNDC1, L1CAM, LGI1, LRFN5, LRRC7, MADD, MAP6, NAPB, NCS1, NEGR1, NPY, NRN1, NRXN3, NSF, OLFM1, OPCML, PACSIN1, PCLO, PCP4L1, PHF24, PIP5K1C, PLCB1, PPFIA3, PPM1H, PPP3CB, PPP3R1, PRMT8, PSD, PSD3, PTPRN2, RAB3A, RAB3C, RGS7, RIMBP2, RIMS1, ROGDI, RPH3A, RPS6KA2, RTN4R, SCAMP5, SCN2A, SCN2B, SGIP1, SHANK1, SLC12A5, SLC17A7, SLC25A22, SLC30A3, SLC32A1, SLC39A12, SLC6A1, SLC6A17, SLC7A14, SLC8A1, SLC8A2, SNAP25, SNAP91, SNPH, SST, STX1A, STX1B, STXBP1, SULT4A1, SV2A, SV2B, SYN1, SYN2, SYNGAP1, SYNGR1, SYNGR3, SYNPR, SYP, SYT1, SYT12, SYT3, SYT7, TPRG1L, UNC13A, UNC5A, VSNL1, WDR7
Column: 43018_2022_510_MOESM2_ESM.xlsx-Tab_14_-_Supplementary_Table_2d-Unnamed_8
Caption: activities as general features for BRCA categorization (Extended Data Fig. 8a,b and Supplementary Tables **1f,g**)  Supplementary Tables 1–12

Genes (134): AAK1, ABLIM2, ACTN2, ACTR3B, ADAM22, AMPH, ARHGAP44, ATP1A3, ATP1B1, ATP2B1, ATP2B2, ATP2B3, ATP6V0A1, ATP6V0D1, ATP6V1A, ATP6V1E1, ATP6V1H, AUH, BSN, BTBD8, CACNA2D2, CACNA2D3, CACNB4, CACNG8, CAMK2B, CDK5R2, CELF4, CKMT1A, CNTNAP2, CPEB3, CPLX1, CPLX2, CRHBP, DIRAS2, DLG2, DLGAP1, DLGAP2, DNAJC5, ERC2, GABBR1, GABBR2, GABRA1, GABRG2, GAD2, GOLGA7B, GPR158, GRIN1, HOMER1, HYCC2, ICAM5, INPP5A, IQSEC3, KCNIP4, KCNMA1, KCTD16, KCTD8, KIAA0513, KNDC1, L1CAM, LGI1, LRFN5, LRRC7, MADD, MAP6, NAPB, NCS1, NEGR1, NPY, NRN1, NRXN3, NSF, OLFM1, OPCML, PACSIN1, PCP4L1, PHF24, PIP5K1C, PLCB1, PPFIA3, PPM1H, PPP3CB, PPP3R1, PRMT8, PSD, PSD3, PTPRN2, RAB3A, RAB3C, RGS7, RIMBP2, RIMS1, ROGDI, RPS6KA2, RTN4R, SCAMP5, SCN2A, SCN2B, SGIP1, SHANK1, SLC12A5, SLC17A7, SLC25A22, SLC30A3, SLC32A1, SLC39A12, SLC6A1, SLC6A17, SLC7A14, SLC8A1, SLC8A2, SNAP25, SNPH, SST, STX1A, STX1B, STXBP1, SULT4A1, SV2A, SV2B, SYN1, SYN2, SYNGR1, SYNGR3, SYNPR, SYP, SYT1, SYT12, SYT3, SYT7, TPRG1L, UNC13A, UNC5A, VSNL1, WDR7
Column: 43018_2022_510_MOESM2_ESM.xlsx-Tab_14_-_Supplementary_Table_2d-Unnamed_9
Caption: activities as general features for BRCA categorization (Extended Data Fig. 8a,b and Supplementary Tables **1f,g**)  Supplementary Tables 1–12

Genes (150): ADNP, AFF4, ARID1A, ASH2L, ATAD2, BRMS1L, BRPF1, C5orf24, CBX4, CBX8, CDC5L, CDK2AP1, CENPB, CGGBP1, CHAF1A, CHAMP1, CHD4, CWC27, CXXC5, DDX17, DDX39B, DEK, DHX9, DMAP1, DNMT1, DNMT3A, EHMT1, EHMT2, ELAVL1, GATAD2B, GPATCH11, GSX1, GTF2I, HDGFL2, HMGB1, HMGB2, HMGXB4, HNRNPA0, HNRNPA2B1, HNRNPK, HNRNPLL, HNRNPR, ILF3, ING3, ING5, IWS1, KAT7, KDM1A, KDM3B, KHDC4, KHSRP, KIAA1143, LIG3, LMNB1, MATR3, MAZ, MBD3, MDC1, MED1, MORC2, MPG, MSH6, MTA1, MYEF2, NELFA, NFIA, NFIX, NOVA1, NOVA2, NR2F1, NRF1, NSD2, NUCLEOLIN, NXF1, OLIG2, PARP2, PATZ1, PBRM1, PHC1, PHC2, PHF12, PHF6, POLDIP3, PRCC, PRKDC, RAD51C, RBM10, RBM12, RBM12B, RBM33, RBMX, RCOR2, RERE, RIF1, RPRD2, RSF1, SAMD1, SAP30, SAP30BP, SCAF1, SETDB1, SF3B1, SMARCA4, SMARCA5, SMARCC2, SMARCD3, SMARCE1, SOX13, SOX6, SOX8, SPIN3, SREK1, SRRT, SRSF1, SSRP1, SUGP2, TARDBP, TCEA2, TCF3, TERF2, TLK2, TMPO, TOP2B, TRA2B, TRIM24, TRIM33, UBTF, UBXN7, UHRF1, UNK, USP1, VEZF1, WDR5, WIZ, XRCC1, XRCC6, YTHDC1, ZBED1, ZFP91, ZFR, ZMYM3, ZMYND8, ZNF146, ZNF184, ZNF219, ZNF326, ZNF501, ZNF629, ZNF711, ZNF776
Column: 43018_2022_510_MOESM2_ESM.xlsx-Tab_14_-_Supplementary_Table_2d-Unnamed_12
Caption: activities as general features for BRCA categorization (Extended Data Fig. 8a,b and Supplementary Tables **1f,g**)  Supplementary Tables 1–12

Genes (134): ADNP, AFF4, ARID1A, ASH2L, ATAD2, BRMS1L, BRPF1, C5orf24, CBX4, CBX8, CDC5L, CDK2AP1, CENPB, CGGBP1, CHAMP1, CHD4, CWC27, CXXC5, DDX17, DEK, DHX9, DMAP1, DNMT1, DNMT3A, EHMT1, EHMT2, GATAD2B, GPATCH11, GSX1, GTF2I, HMGB1, HMGB2, HMGXB4, HNRNPLL, ING3, ING5, IWS1, KAT7, KDM1A, KDM3B, KHDC4, KHSRP, KIAA1143, LIG3, MAZ, MBD3, MDC1, MED1, MORC2, MPG, MSH6, MTA1, MYEF2, NELFA, NFIA, NOVA1, NOVA2, NR2F1, NRF1, NSD2, NUCLEOLIN, NXF1, OLIG2, PARP2, PATZ1, PHC1, PHC2, PHF12, PHF6, POLDIP3, PRCC, PRKDC, RAD51C, RBM10, RBM12, RBM12B, RBM33, RBMX, RCOR2, RERE, RIF1, RPRD2, RSF1, SAMD1, SAP30, SAP30BP, SETDB1, SF3B1, SMARCA4, SMARCA5, SMARCC2, SMARCD3, SMARCE1, SOX13, SOX6, SOX8, SPIN3, SREK1, SRRT, SRSF1, SSRP1, SUGP2, TARDBP, TCEA2, TCF3, TLK2, TMPO, TOP2B, TRA2B, TRIM24, TRIM33, UBTF, UBXN7, UHRF1, UNK, USP1, VEZF1, WDR5, WIZ, XRCC1, YTHDC1, ZBED1, ZFP91, ZFR, ZMYM3, ZMYND8, ZNF146, ZNF184, ZNF219, ZNF326, ZNF501, ZNF629, ZNF711, ZNF776
Column: 43018_2022_510_MOESM2_ESM.xlsx-Tab_14_-_Supplementary_Table_2d-Unnamed_13
Caption: activities as general features for BRCA categorization (Extended Data Fig. 8a,b and Supplementary Tables **1f,g**)  Supplementary Tables 1–12

Paper: PMC9970878 (part 1 of 7)
